Gene lists read by software from the paper's tables and supplementary files (Rummagene). Names were converted to human gene symbols, whatever the organism studied; row order is not kept.

Genes (6): HBB, FMR1, CFTR, DMD, HTT, SMN1
Column: v1.xml-Table_1-Genes

Paper: PMC4877696
